Source: Rummagene, which extracts columns of genes from supplementary tables. Genes are given as human symbols even where the study used another organism, and not in the table's order.

Genes (1631): A4GALT A4GNT AACS AADAC AADAT ABAT ABCA1 ABCA3 ABCA8 ABCB1 ABCB4 ABCC1 ABCC11 ABCC2 ABCC3 ABCC4 ABCC5 ABCD1 ABCD2 ABCD3 ABCG2 ABCG5 ABCG8 ABHD5 ABO ACAA1 ACAA2 ACACA ACACB ACAD10 ACAD11 ACAD8 ACAD9 ACADL ACADM ACADS ACADSB ACADVL ACAT1 ACE2 ACER1 ACER2 ACER3 ACLY ACO1 ACO2 ACOT1 ACOT11 ACOT12 ACOT13 ACOT2 ACOT4 ACOT6 ACOT7 ACOT8 ACOX1 ACOX2 ACOX3 ACP1 ACP2 ACP3 ACP4 ACP5 ACP6 ACP7 ACSBG1 ACSBG2 ACSL1 ACSL3 ACSL4 ACSL5 ACSL6 ACSM1 ACSM2A ACSM2B ACSM3 ACSM4 ACSM5 ACSS1 ACSS2 ACSS3 ACY1 ACY3 ADCY1 ADCY10 ADCY2 ADCY3 ADCY4 ADCY5 ADCY6 ADCY7 ADCY8 ADCY9 ADH1A ADH1B ADH1C ADH4 ADH5 ADH6 ADH7 ADHFE1 ADI1 ADK ADO ADSL ADSS1 ADSS2 AGA AGK AGL AGPAT1 AGPAT2 AGPAT3 AGPAT4 AGPAT5 AGXT AGXT2 AHCY AHCYL1 AICDA AK1 AK2 AK3 AK4 AK5 AK7 AKR1A1 AKR1B1 AKR1B10 AKR1B15 AKR1C1 AKR1C2 AKR1C3 AKR1C4 AKR1D1 AKR7A2 ALAD ALAS1 ALAS2 ALDH18A1 ALDH1A1 ALDH1A2 ALDH1A3 ALDH1B1 ALDH2 ALDH3A1 ALDH3A2 ALDH3B1 ALDH3B2 ALDH4A1 ALDH5A1 ALDH6A1 ALDH7A1 ALDH9A1 ALDOA ALDOB ALDOC ALG12 ALG1L2 ALOX12 ALOX5 ALPI AMACR AMD1 AMDHD2 AMPD1 AMPD2 AMPD3 AMT AMY1A AMY1B AMY1C AMY2A AMY2B ANPEP AOC1 AOC2 AOC3 APRT AQP1 AQP2 AQP4 AQP5 AQP8 ARSA ARSB ASAH1 ASAH2 ASH1L ASL ASNS ASPG ASS1 ATP10A ATP11A ATP11C ATP1A1 ATP1A2 ATP1A3 ATP1A4 ATP1B1 ATP1B2 ATP1B3 ATP1B4 ATP2B1 ATP2B2 ATP2B3 ATP2B4 ATP5F1A ATP5F1B ATP5F1C ATP5F1D ATP5F1E ATP5MC1 ATP5MC2 ATP5MC3 ATP5ME ATP5MF ATP5MG ATP5MGL ATP5PB ATP5PD ATP5PF ATP5PO ATP6V0A1 ATP6V0A2 ATP6V0A4 ATP6V0B ATP6V0C ATP6V0D1 ATP6V0D2 ATP6V0E1 ATP6V1A ATP6V1B1 ATP6V1B2 ATP6V1C1 ATP6V1C2 ATP6V1D ATP6V1E1 ATP6V1E2 ATP6V1F ATP6V1G1 ATP6V1G2 ATP6V1G3 ATP6V1H ATP8A1 ATP8B1 ATP8B2 AUH B3GALNT1 B3GALNT2 B3GALT1 B3GALT2 B3GALT4 B3GALT5 B3GALT6 B3GAT1 B3GAT2 B3GAT3 B3GLCT B3GNT2 B3GNT3 B3GNT4 B3GNT5 B3GNT6 B3GNT7 B3GNT8 B3GNT9 B4GALNT1 B4GALNT2 B4GALNT3 B4GALNT4 B4GALT1 B4GALT2 B4GALT3 B4GALT4 B4GALT5 B4GALT6 B4GALT7 B4GAT1 BAAT BBOX1 BCAT2 BCKDHA BCKDHB BDH2 BLVRA BLVRB BPGM BPNT1 BSG BTD C1GALT1 CA1 CA12 CA13 CA14 CA2 CA4 CA5A CA5B CA6 CA7 CA8 CA9 CAD CANT1 CARNS1 CAT CBR1 CBR3 CBR4 CBS CD36 CDO1 CDS1 CDS2 CEL CEPT1 CERK CERS1 CERS2 CERS3 CERS4 CERS5 CERS6 CERT1 CES1 CES2 CES3 CES5A CFTR CH25H CHAT CHIA CHIT1 CHKA CHKB CHPF CHPF2 CHPT1 CHST1 CHST11 CHST12 CHST13 CHST14 CHST2 CHST3 CHST4 CHST5 CHST6 CHST7 CHSY1 CHSY3 CKB CKM CLPS CLTRN CMA1 CMAS CMPK1 CMPK2 CNDP1 CNDP2 CNP COASY COMT COMTD1 COQ2 COQ3 COQ5 COQ6 COQ7 COX4I1 COX4I2 COX5A COX5B COX6A1 COX6A2 COX6B1 COX6B2 COX6C COX7A1 COX7A2 COX7A2L COX7B COX7B2 COX7C COX8A COX8C COXFA4 CP CPA1 CPA2 CPA5 CPA6 CPOX CPS1 CPT1A CPT1B CPT1C CPT2 CRAT CRLS1 CROT CS CSAD CSGALNACT1 CSGALNACT2 CTBP1 CTDSPL2 CTH CTPS1 CTPS2 CTSA CYB5D1 CYB5R1 CYB5R2 CYB5R3 CYBRD1 CYC1 CYP27A1 CYP2C18 CYP2C9 CYP4A11 CYP4F11 CYP4F2 CYP4F22 CYP4F3 CYP4F8 CYP51A1 CYP7A1 CYP7B1 CYP8B1 DAGLA DAGLB DBH DBI DBT DCK DCTD DCTPP1 DCXR DDC DECR1 DECR2 DEGS1 DEGS2 DERA DGAT1 DGAT2 DGKA DGKB DGKD DGKE DGKG DGKH DGKI DGKQ DGKZ DGUOK DHCR24 DHCR7 DHFR DHRS2 DHRS3 DHRS4 DHRS9 DIO1 DIO2 DIO3 DLAT DLD DLST DMAC2L DMGDH DOT1L DPEP1 DPM2 DPYS DPYSL2 DPYSL3 DUSP11 DUT EBP ECH1 ECHDC2 ECHS1 ECI1 ECI2 EHHADH EHMT1 EHMT2 ELOVL1 ELOVL2 ELOVL3 ELOVL4 ELOVL5 ELOVL6 ELOVL7 ENO1 ENO2 ENO3 ENOPH1 ENPP1 ENPP3 ENPP7 ENTPD1 ENTPD2 ENTPD3 ENTPD4 ENTPD5 ENTPD6 ENTPD8 EPHX2 EPX ESD ETFA ETFB ETFDH ETNK1 ETNK2 ETNPPL EXT1 EXT2 EXTL1 EXTL2 EXTL3 FAAH2 FABP1 FABP12 FABP2 FABP3 FABP4 FABP5 FABP6 FABP7 FABP9 FADS1 FADS2 FADS3 FADS6 FAH FAM20B FASN FAXDC2 FBP1 FBP2 FCSK FDFT1 FDPS FECH FGGY FH FIG4 FLAD1 FLVCR1 FN3K FN3KRP FOLR1 FOLR2 FOLR3 FPGS FPGT FTCD FTH1 FTL FTMT FUCA1 FUT1 FUT2 FUT3 FUT4 FUT5 FUT6 FUT7 FUT9 G6PC1 G6PC2 G6PC3 G6PD GAA GAD1 GAD2 GAL3ST1 GALC GALE GALK1 GALK2 GALNS GALNT1 GALNT10 GALNT11 GALNT12 GALNT13 GALNT14 GALNT15 GALNT2 GALNT3 GALNT4 GALNT5 GALNT6 GALNT7 GALNT8 GALNT9 GALNTL5 GALT GAMT GANC GAPDH GAPDHS GART GBA1 GBE1 GBGT1 GCAT GCDH GCK GCLC GCLM GCNT1 GCNT3 GCNT4 GCNT7 GCSH GFPT1 GFPT2 GFUS GGCT GGH GGPS1 GGT1 GGT5 GGT6 GGT7 GGTLC1 GGTLC2 GLA GLB1 GLCE GLDC GLO1 GLRX GLRX2 GLS GLS2 GLT6D1 GLT8D1 GLT8D2 GLUD1 GLUD2 GLUL GLYAT GLYCTK GM2A GMDS GMPPA GMPPB GMPR GMPR2 GMPS GNE GNPDA1 GNPDA2 GNS GOT1 GOT2 GPAA1 GPAM GPAT4 GPD1 GPD2 GPI GPX1 GPX2 GPX3 GPX4 GPX5 GPX6 GPX7 GPX8 GRHPR GSR GSS GSTZ1 GUCA1A GUCY1A1 GUCY1A2 GUCY1B1 GUCY2C GUCY2D GUCY2F GUK1 GUSB GYG1 GYG2 GYS1 GYS2 H6PD HACD1 HACD2 HACD3 HACD4 HACL1 HADH HADHA HADHB HAGH HAGHL HAO1 HAO2 HAS1 HAS2 HAS3 HCST HDLBP HEPH HEXA HEXB HEXD HGD HIBADH HIBCH HIGD2A HK1 HK2 HK3 HKDC1 HLCS HMBS HMGCL HMGCLL1 HMGCR HMGCS1 HMGCS2 HMOX1 HMOX2 HNMT HPD HPGDS HPRT1 HS2ST1 HS3ST1 HS3ST2 HS3ST3A1 HS3ST3B1 HS3ST4 HS3ST5 HS3ST6 HS6ST1 HS6ST2 HS6ST3 HSD11B1 HSD11B1L HSD11B2 HSD17B1 HSD17B10 HSD17B11 HSD17B12 HSD17B14 HSD17B2 HSD17B3 HSD17B4 HSD17B6 HSD17B7 HSD17B8 HSD3B1 HSD3B2 HSD3B7 HTATIP2 HYAL3 HYKK IDH1 IDH2 IDH3A IDH3B IDH3G IDI1 IDI2 IDS IDUA IMPA1 IMPA2 IMPDH1 IMPDH2 INPP1 INPP4A INPP4B INPP5A INPP5B INPP5D INPP5E INPP5F INPP5J INPPL1 IP6K1 IP6K2 IP6K3 IREB2 ISYNA1 ITPA ITPK1 ITPKA ITPKB ITPKC IVD KDSR KHK KMT2A KMT2B KMT2C KMT2D KMT2E KMT5A KMT5B KMT5C KYAT1 LALBA LAP3 LBR LCAT LCLAT1 LCT LDHA LDHAL6A LDHAL6B LDHB LDHC LDHD LGSN LHPP LIPA LIPC LIPE LIPF LIPG LOC102724197 LPIN1 LPIN2 LPIN3 LPL LPO LRTOMT LSS LTA4H LTC4S LYZL1 MAGEA2B MAN2B1 MANBA MANSC1 MAOA MAOB MAT1A MAT2A MAT2B MBOAT1 MBOAT2 MCCC1 MCCC2 MCEE MDH1 MDH1B MDH2 MDP1 ME1 ME2 ME3 MECR MGAM MGAT4C MGAT4D MGAT5 MGAT5B MGLL MGST2 MGST3 MIA3 MINPP1 MIP MLYCD MMAA MMUT MOGAT1 MOGAT2 MOXD1 MPI MPO MPST MSMO1 MT-CO1 MT-CO2 MT-CO3 MT-CYB MT-ND1 MT-ND2 MT-ND3 MT-ND4 MT-ND4L MT-ND5 MT-ND6 MTAP MTHFD1 MTHFD1L MTHFD2 MTHFD2L MTHFR MTHFS MTMR1 MTMR14 MTMR2 MTMR3 MTMR6 MTMR7 MTMR8 MTR MVD MVK MYO5B NADK NADSYN1 NAGA NAGK NAGLU NAMPT NANP NANS NDST1 NDST2 NDST3 NDST4 NDUFA1 NDUFA10 NDUFA11 NDUFA12 NDUFA13 NDUFA2 NDUFA3 NDUFA5 NDUFA6 NDUFA7 NDUFA8 NDUFA9 NDUFAB1 NDUFB1 NDUFB10 NDUFB11 NDUFB2 NDUFB3 NDUFB4 NDUFB5 NDUFB6 NDUFB7 NDUFB8 NDUFB9 NDUFC1 NDUFC2 NDUFS1 NDUFS2 NDUFS3 NDUFS4 NDUFS5 NDUFS6 NDUFS7 NDUFS8 NDUFV1 NDUFV2 NDUFV3 NEU1 NEU2 NEU3 NEU4 NIT2 NME1 NME2 NME3 NME4 NME6 NME7 NMNAT1 NMRK1 NNT NOL9 NPC1 NPC1L1 NPR1 NPR2 NQO1 NSD1 NSD2 NSD3 NSDHL NSF NT5C NT5C1A NT5C1B NT5C1B-RDH14 NT5C2 NT5C3A NT5DC3 NT5E NT5M NUDT12 NUDT5 OAT OCRL ODC1 OGA OGDH OGT OPLAH OTC OXCT1 OXCT2 OXSM P4HA1 P4HA2 P4HA3 PAH PAICS PANK1 PANK2 PANK3 PANK4 PAPSS1 PAPSS2 PC PCBD1 PCBD2 PCK1 PCK2 PCYT1A PCYT1B PCYT2 PDE10A PDE11A PDE1A PDE1B PDE1C PDE2A PDE3A PDE3B PDE4A PDE4B PDE4C PDE4D PDE5A PDE6A PDE6B PDE6C PDE6D PDE6G PDE6H PDE7A PDE7B PDE8A PDE8B PDE9A PDHA1 PDHA2 PDHB PDHX PDPR PDXK PDXP PECR PEMT PEPD PFAS PFKFB1 PFKFB2 PFKFB3 PFKFB4 PFKL PFKM PFKP PGAM1 PGAM2 PGAP1 PGD PGK1 PGK2 PGLS PGM1 PGM2 PGM2L1 PGM3 PGS1 PHEX PHGDH PHOSPHO1 PHPT1 PHYH PHYKPL PI4K2A PI4KA PI4KB PIGA PIGB PIGC PIGF PIGG PIGH PIGK PIGL PIGM PIGN PIGO PIGP PIGQ PIGS PIGT PIGU PIGV PIGW PIGX PIGZ PIK3C2A PIK3C2B PIK3C2G PIK3C3 PIK3CA PIK3CB PIK3CD PIK3CG PIK3R1 PIK3R2 PIK3R3 PIK3R5 PIKFYVE PIP4K2A PIP4K2B PIP4K2C PIP5K1A PIP5K1B PIP5K1C PIP5KL1 PISD PKLR PKM PLA2G10 PLA2G12A PLA2G1B PLA2G2A PLA2G2D PLA2G2E PLA2G2F PLA2G3 PLA2G4A PLA2G4B PLA2G4E PLA2G5 PLA2G6 PLCB1 PLCB2 PLCB3 PLCB4 PLCD1 PLCD3 PLCD4 PLCE1 PLCG1 PLCG2 PLCH1 PLCH2 PLCL1 PLCXD2 PLCZ1 PLD1 PLD2 PLD3 PLD4 PLD6 PLPBP PLPP1 PLPP2 PLPP3 PLPP4 PLPP5 PLPP6 PLPP7 PLPPR2 PLPPR3 PLPPR4 PLPPR5 PMM1 PMM2 PMPCA PMVK PNLIP PNLIPRP1 PNLIPRP2 PNLIPRP3 PNMT PNP PNPLA2 PNPLA3 PNPLA4 POFUT3 POFUT4 POGLUT1 POMGNT1 PPA1 PPA2 PPAT PPCDC PPCS PPIP5K1 PPIP5K2 PPOX PPT1 PPT2 PRDX1 PRDX2 PRDX3 PRDX6 PRPS1 PRPS1L1 PRPS2 PSAP PSAT1 PTDSS1 PTDSS2 PTEN PTGDS PTGES PTGES2 PTGES3 PTGR3 PTGS1 PTGS2 PTPDC1 PTPMT1 PTPRQ PXDN PXDNL PXYLP1 PYGB PYGL PYGM QDPR QTGAL RALBP1 RBP1 RBP2 RBP4 RDH10 RDH11 RDH12 RDH13 RDH14 RDH5 RDH8 RFK RHAG RHBG RPE RPIA RPL14 RRM1 RRM2 RRM2B SACM1L SAT1 SAT2 SC5D SCARB1 SCD SCD5 SCP2 SDHA SDHB SDHC SDHD SDR16C5 SDR42E1 SDR42E2 SDR9C7 SDS SEC11A SEC11C SELENOI SETD1A SETD1B SETD2 SETD7 SETDB1 SETDB2 SETMAR SGMS1 SGMS2 SGPL1 SGPP1 SGPP2 SGSH SHMT1 SHMT2 SI SLC10A1 SLC10A2 SLC10A6 SLC11A1 SLC11A2 SLC12A1 SLC12A2 SLC12A4 SLC12A5 SLC12A6 SLC12A7 SLC13A1 SLC13A2 SLC13A3 SLC13A4 SLC13A5 SLC15A1 SLC16A1 SLC16A10 SLC16A2 SLC16A3 SLC16A7 SLC16A8 SLC17A1 SLC17A2 SLC17A3 SLC17A4 SLC17A5 SLC19A1 SLC19A2 SLC19A3 SLC1A1 SLC1A2 SLC1A3 SLC1A4 SLC1A5 SLC1A6 SLC1A7 SLC20A1 SLC20A2 SLC22A1 SLC22A10 SLC22A11 SLC22A13 SLC22A2 SLC22A3 SLC22A4 SLC22A5 SLC22A6 SLC22A7 SLC22A8 SLC22A9 SLC23A1 SLC23A2 SLC25A1 SLC25A10 SLC25A11 SLC25A12 SLC25A13 SLC25A14 SLC25A16 SLC25A18 SLC25A19 SLC25A2 SLC25A20 SLC25A21 SLC25A22 SLC25A26 SLC25A27 SLC25A28 SLC25A29 SLC25A37 SLC25A4 SLC25A5 SLC25A6 SLC26A1 SLC26A11 SLC26A2 SLC26A3 SLC26A6 SLC26A7 SLC26A8 SLC26A9 SLC27A1 SLC27A2 SLC27A3 SLC27A4 SLC27A5 SLC27A6 SLC28A1 SLC28A2 SLC28A3 SLC29A1 SLC29A2 SLC29A3 SLC29A4 SLC2A1 SLC2A10 SLC2A11 SLC2A12 SLC2A13 SLC2A14 SLC2A2 SLC2A3 SLC2A4 SLC2A5 SLC2A6 SLC2A7 SLC2A8 SLC2A9 SLC30A1 SLC32A1 SLC33A1 SLC34A1 SLC34A2 SLC34A3 SLC35A1 SLC35A2 SLC35A3 SLC35B2 SLC35B4 SLC35C1 SLC35D2 SLC36A1 SLC36A2 SLC36A4 SLC37A1 SLC37A4 SLC38A1 SLC38A2 SLC38A3 SLC38A4 SLC38A5 SLC3A1 SLC3A2 SLC40A1 SLC43A2 SLC46A1 SLC47A1 SLC47A2 SLC4A1 SLC4A10 SLC4A2 SLC4A3 SLC4A7 SLC4A8 SLC4A9 SLC51A SLC51B SLC52A1 SLC52A2 SLC5A1 SLC5A10 SLC5A11 SLC5A12 SLC5A2 SLC5A3 SLC5A5 SLC5A6 SLC5A7 SLC5A8 SLC5A9 SLC6A14 SLC6A19 SLC6A2 SLC6A20 SLC6A3 SLC6A5 SLC6A6 SLC6A7 SLC6A8 SLC7A1 SLC7A10 SLC7A2 SLC7A3 SLC7A5 SLC7A6 SLC7A7 SLC7A8 SLC7A9 SLC8A1 SLC8A2 SLC8A3 SLC9A1 SLC9A2 SLC9A3 SLC9A4 SLC9A5 SLC9A7 SLC9A8 SLCO1A2 SLCO1B1 SLCO1B3 SLCO1C1 SLCO2A1 SLCO2B1 SLCO3A1 SLCO4A1 SMPD1 SMPD2 SMPD3 SMPD4 SMS SMYD3 SOAT1 SOAT2 SOD1 SOD2 SOD3 SORD SPCS1 SPCS2 SPCS3 SPHK1 SPHK2 SPTLC1 SPTLC2 SPTLC3 SQLE SRM ST3GAL1 ST3GAL2 ST3GAL4 ST3GAL5 ST3GAL6 ST6GALNAC1 ST6GALNAC2 ST6GALNAC3 ST6GALNAC4 ST6GALNAC5 ST6GALNAC6 ST8SIA1 ST8SIA5 STARD3 STRA6 STS STT3A STT3B SUCLA2 SUCLG1 SUCLG2 SULT1A1 SULT1A2 SULT1A3 SULT1B1 SULT1C2 SULT1E1 SULT2A1 SULT2B1 SUOX SUV39H1 SUV39H2 SYNJ1 SYNJ2 TALDO1 TAT TBCB TCIRG1 TECR TECRL THNSL1 TK1 TK2 TKFC TKT TKTL1 TKTL2 TM7SF2 TMEM91 TMLHE TNNI3K TNS2 TPI1 TPO TPP1 TPSAB1 TPSB2 TPSD1 TPTE2 TST TUSC3 TXNRD1 TXNRD2 TYMP TYR UAP1 UAP1L1 UCK1 UCK2 UCKL1 UCP1 UCP2 UCP3 UEVLD UGCG UGDH UGGT1 UGGT2 UGP2 UGT1A1 UGT1A10 UGT1A3 UGT1A8 UGT2A1 UGT2A3 UGT2B17 UGT2B28 UGT2B4 UGT2B7 UGT8 UPB1 UPP1 UPP2 UPRT UQCR10 UQCR11 UQCRB UQCRC1 UQCRC2 UQCRFS1 UQCRH UQCRQ UROD UROS UST UXS1 VNN1 VNN2 WWOX XDH XYLB XYLT1 XYLT2
Column: pcbi.1013253.s001.xlsx-Table_C_in_S1_Data-Unnamed_1

Genes (505): ABCA1 ABCA3 ABCA8 ABCB1 ABCB4 ABCC1 ABCC11 ABCC2 ABCC3 ABCC4 ABCC5 ABCD1 ABCD2 ABCD3 ABCG2 ABCG5 ABCG8 ACE2 ACSL1 ACSL3 ADH5 AHCYL1 AKR1B1 AKR1C1 AKR1C4 AKR7A2 ALDH2 ALDH4A1 ALDOB AOC2 AQP1 AQP2 AQP4 AQP5 AQP8 ARSB ASPG ATP10A ATP11A ATP11C ATP1A1 ATP1A2 ATP1A3 ATP1A4 ATP1B1 ATP1B2 ATP1B3 ATP1B4 ATP2B1 ATP2B2 ATP2B3 ATP2B4 ATP5F1A ATP5F1B ATP5F1C ATP5F1D ATP5F1E ATP5MC1 ATP5MC2 ATP5MC3 ATP5ME ATP5MF ATP5MG ATP5MGL ATP5PB ATP5PD ATP5PF ATP5PO ATP6V0A1 ATP6V0A2 ATP6V0A4 ATP6V0B ATP6V0C ATP6V0D1 ATP6V0D2 ATP6V0E1 ATP6V1A ATP6V1B1 ATP6V1B2 ATP6V1C1 ATP6V1C2 ATP6V1D ATP6V1E1 ATP6V1E2 ATP6V1F ATP6V1G1 ATP6V1G2 ATP6V1G3 ATP6V1H ATP8A1 ATP8B1 ATP8B2 B3GAT3 BBOX1 BPGM CA2 CA4 CA7 CD36 CERT1 CES1 CFTR CHAT CHKA CLTRN COQ3 COQ6 COX4I1 COX4I2 COX5A COX5B COX6A1 COX6A2 COX6B1 COX6C COX7A1 COX7A2 COX7A2L COX7B COX7B2 COX7C COX8A COX8C COXFA4 CP CPT1A CPT1B CPT1C CPT2 CROT CS CTSA CYB5R1 CYB5R2 CYBRD1 CYC1 CYP7A1 DBH DBI DEGS1 DGKD DGUOK DHRS2 DHRS3 DLD DMAC2L DMGDH EBP ENPP1 ETFA ETFB ETFDH EXT1 EXT2 FABP1 FABP12 FABP2 FABP3 FABP4 FABP5 FABP6 FABP7 FABP9 FLVCR1 FOLR1 FOLR2 FOLR3 FTH1 FTL FTMT G6PC1 G6PC3 G6PD GAD1 GAD2 GALNT15 GBA1 GCK GFUS GLDC GLRX GLRX2 GM2A GOT2 GPX2 GSR GSS HDLBP HEPH HSD17B6 IDH3B INPP5F IP6K2 IREB2 KMT2A LCAT LIPC LIPG MAOB ME1 ME2 MIA3 MIP MLYCD MTMR2 MYO5B NDUFA1 NDUFA10 NDUFA11 NDUFA12 NDUFA2 NDUFA3 NDUFA5 NDUFA6 NDUFA7 NDUFA8 NDUFA9 NDUFAB1 NDUFB1 NDUFB10 NDUFB2 NDUFB3 NDUFB4 NDUFB5 NDUFB6 NDUFB7 NDUFB8 NDUFB9 NDUFC1 NDUFC2 NDUFS1 NDUFS2 NDUFS3 NDUFS4 NDUFS5 NDUFS6 NDUFS7 NDUFS8 NDUFV1 NDUFV2 NDUFV3 NME4 NNT NPC1 NPC1L1 NSF P4HA2 PDE4B PDE4D PGAP1 PHGDH PHPT1 PIK3C3 PIK3CG PIK3R1 PIK3R2 PIKFYVE PIP4K2A PLA2G10 PLA2G1B PLA2G4E PLCZ1 PLD1 PLD2 PLPP3 PPT1 PSAP PTGS2 QDPR RALBP1 RBP1 RBP2 RBP4 RHAG RHBG SAT1 SCARB1 SCP2 SDHA SDHB SDHC SDHD SGPP1 SLC10A1 SLC10A2 SLC10A6 SLC11A1 SLC11A2 SLC12A1 SLC12A2 SLC12A4 SLC12A5 SLC12A6 SLC12A7 SLC13A1 SLC13A2 SLC13A3 SLC13A4 SLC13A5 SLC15A1 SLC16A1 SLC16A10 SLC16A2 SLC16A3 SLC16A7 SLC16A8 SLC17A1 SLC17A2 SLC17A3 SLC17A4 SLC17A5 SLC19A1 SLC19A2 SLC19A3 SLC1A1 SLC1A2 SLC1A3 SLC1A4 SLC1A5 SLC1A6 SLC1A7 SLC20A1 SLC20A2 SLC22A1 SLC22A10 SLC22A11 SLC22A13 SLC22A2 SLC22A3 SLC22A4 SLC22A5 SLC22A6 SLC22A7 SLC22A8 SLC22A9 SLC23A1 SLC23A2 SLC25A1 SLC25A10 SLC25A11 SLC25A12 SLC25A13 SLC25A14 SLC25A16 SLC25A18 SLC25A19 SLC25A2 SLC25A20 SLC25A21 SLC25A22 SLC25A26 SLC25A27 SLC25A28 SLC25A29 SLC25A37 SLC25A4 SLC25A5 SLC25A6 SLC26A1 SLC26A11 SLC26A2 SLC26A3 SLC26A6 SLC26A7 SLC26A8 SLC26A9 SLC27A1 SLC27A2 SLC27A3 SLC27A4 SLC27A5 SLC27A6 SLC28A1 SLC28A2 SLC28A3 SLC29A1 SLC29A2 SLC29A3 SLC29A4 SLC2A1 SLC2A10 SLC2A11 SLC2A12 SLC2A13 SLC2A14 SLC2A2 SLC2A3 SLC2A4 SLC2A5 SLC2A6 SLC2A7 SLC2A8 SLC2A9 SLC30A1 SLC32A1 SLC33A1 SLC34A1 SLC34A2 SLC34A3 SLC35A1 SLC35A2 SLC35A3 SLC35B2 SLC35B4 SLC35C1 SLC35D2 SLC36A1 SLC36A2 SLC36A4 SLC37A1 SLC37A4 SLC38A1 SLC38A2 SLC38A3 SLC38A4 SLC38A5 SLC3A1 SLC3A2 SLC40A1 SLC43A2 SLC46A1 SLC47A1 SLC47A2 SLC4A1 SLC4A10 SLC4A2 SLC4A3 SLC4A7 SLC4A8 SLC4A9 SLC51A SLC51B SLC52A1 SLC52A2 SLC5A1 SLC5A10 SLC5A11 SLC5A12 SLC5A2 SLC5A3 SLC5A5 SLC5A6 SLC5A7 SLC5A8 SLC5A9 SLC6A14 SLC6A19 SLC6A2 SLC6A20 SLC6A3 SLC6A5 SLC6A6 SLC6A7 SLC6A8 SLC7A1 SLC7A10 SLC7A2 SLC7A3 SLC7A5 SLC7A6 SLC7A7 SLC7A8 SLC7A9 SLC8A1 SLC8A2 SLC8A3 SLC9A1 SLC9A2 SLC9A3 SLC9A4 SLC9A5 SLC9A7 SLC9A8 SLCO1A2 SLCO1B1 SLCO1B3 SLCO1C1 SLCO2A1 SLCO2B1 SLCO3A1 SLCO4A1 SMPD3 SOD1 SOD2 STARD3 STRA6 SYNJ1 TCIRG1 TMLHE TST TUSC3 UCP1 UCP2 UCP3 UEVLD UGGT1 UGGT2 UQCR10 UQCR11 UQCRB UQCRC1 UQCRC2 UQCRFS1 UQCRH UQCRQ
Column: pcbi.1013253.s001.xlsx-Table_G_in_S1_Data-Unnamed_2

Paper: PMC12240309
